Paper: PMC10356953
Gene lists read by software from the paper's tables and supplementary files (Rummagene). Names were converted to human gene symbols, whatever the organism studied; row order is not kept.

Column: 41467_2023_38975_MOESM4_ESM.xlsx-Suppl_Fig_11A_DEG_PapPC2-genes
Genes (1028): NCOR1 HSP90AA1 SF1 ERC1 LMO7 TMA7 RPL32 AFMID MYO3B SRRM1 CRYBG1 TMSB10 WFDC2 IL6ST AHI1 BAG1 ZFP36 MT2A ATP5F1E TEAD1 COX6B1 TINAGL1 SESN3 SERINC2 S100A13 ATP6V0E1 WWTR1 TACSTD2 BCAM ZFHX3 MTR JAK1 GNAQ NDUFB2 SLC25A3 NTN4 HLA-DRA RPS3A PTP4A2 SHROOM3 ATP5MG ELL2 TOR1AIP2 TGFBR1 ANO6 ARL6IP4 YWHAZ TMT1A CAPZA1 DMKN HNRNPA2B1 TM7SF3 CUL3 ASH1L ARF1 RORA KRT8 CSTB ZFP36L1 TM9SF3 TCF12 SPTAN1 SELENOM CDC42BPB IGFBP2 EPS8 GMDS H3-3B PHF3 HSPA2 UBXN4 RAB11FIP2 RPL34 PLPP1 PTGS1 FAM20C CREM ATP11B SSH2 BCAS3 CADPS2 TLN2 KTN1 KRT18 EIF1 CALR GATA3 FOXP1 CTNND1 BRI3 H1-0 RAD51B ARB2A ESYT2 EEF1B2 PCM1 RNF213 KLHL8 GLIS3 CTSH HSPG2 N4BP2L2 PRRC2C CUX1 PCBP1 PRDX6 SYNE1 UBE2H H2AJ ATP1B3 CD74 RAB10 ATXN10 MGST3 ATP5ME NEDD9 PDIA6 MAL JUNB AUTS2 MYL12B FLNB RPL13A RAP1B MAPK10 HSPB1 RPS2 S100A10 PKD2 LDHB ACTR2 EMX2 RPL8 RPL18A RPS5 MEF2A PLEKHA7 IER3 EEF1A1 MINDY2 FAM20A ADK CHMP5 KCNK3 DAPK1 RHEX NDUFA2 BRWD1 TOMM7 CHCHD3 SPTBN1 EFNA5 RPL26 CYRIB UQCRQ TGFBR3 GLS TAX1BP1 GPX4 NDFIP1 TMEM219 SSBP2 TMED4 RPS11 HUWE1 GSN XRCC5 SCAF11 NDUFC1 TMED10 RAC1 PARD6B STK3 FRY HNRNPA1 DDX5 EID1 YAP1 TSPO TPD52L1 LGALS3 ITGA3 VAPA PTPN14 DDIT4 ITFG1 TMED5 SIK3 HNRNPDL MYH9 RPS4X SLC4A7 TXNIP SAP18 RPS29 SERPINA1 ACADVL ST13 SKIL GNG5 WWOX LGALS3BP TNRC6B PLSCR1 ZBTB16 AHNAK REEP5 CTSB NPEPPS ARL15 SLC16A7 SCCPDH CAMKMT RPL23 F11R KIF5B DCN MBNL1 COMMD6 GOLGB1 NUCKS1 PKM VIM LAPTM4A STK24 EIF5B ABLIM1 FUS ELF1 UBL5 BBLN BBX CSDE1 ANAPC16 SGMS1 ARHGAP29 SLC44A1 BAIAP2L1 WDFY3 NLK UBA52 HINT1 RNF24 SRSF11 SLC38A1 KIAA1217 ATP13A3 ADD1 HMGB1 PPP1CB CUTA SYNE2 ENO1 CAT RPLP1 PSD3 RNF19A CST3 CARMIL1 ITM2B RB1 ECHS1 PSME1 ZMYM2 CD9 CYSTM1 TMEM59 HNRNPR WAC SIK2 AOC1 PUM2 IGFBP7 PLXNB2 MYL6 TRIM2 TNFRSF11B PERP CHPT1 ATP5MC3 CLTC EHMT1 PATJ PTPRK AMBRA1 STX12 NFAT5 HIP1 ATP6AP1 ERP29 NF1 DOCK1 RAB11FIP1 GPRC5C SET RPL36 EIF4G3 EGFR ZFP36L2 UQCRH DAD1 PCMTD1 STAT3 APP PABPC4 ZBTB20 PTK2 SLC38A2 SRSF5 FTL TMCC1 SLC6A12 AQP2 ATF6 RPS14 RSF1 ARG2 RHOC AKAP13 TSC22D1 DUSP1 PPIA BRAF SCARA3 BPTF HMGN3 HLA-DRB1 RPL12 RPL4 NAP1L1 BAZ2B CD151 S100A6 TRAM1 ITPR2 ARPC2 SRRM2 MTDH BNIP3L VPS13C CAPN1 ATP5MJ RPL27 UBB PDLIM5 RHOBTB3 ZFR FUCA1 USP9X PTPRJ TOP1 FXYD2 AKR1B1 TPM1 STAG1 CLTA MYH10 RBM39 H2AZ1 RPL14 NFIB SRSF10 TNRC6A PRDX1 ZSWIM6 LIMCH1 SCARB2 ROCK2 IGF1R BEX3 PARD3 SPCS2 DYNLT1 CCDC91 TMBIM6 SCNN1A ALDH1A3 HECTD1 MMP7 HNRNPC DBI RACK1 MYOF SERP1 OOEP IMMP2L CYBA RPL19 SPINT1 AIF1L EZR SLTM CANX RPS9 GREB1L RABGAP1L USP53 EXOC4 SVIL CD81 RPL17 PRKAR1A LINGO1 CSNK1A1 NFKBIA UACA ARID4B PDE4DIP UTRN STK39 GCNT3 MUC1 TUBA1B PTPRF ADGRF1 SCIN SGK1 SMIM22 DYNLRB1 UCP2 ATP1B1 RPL7 ANKRD11 ERBIN ZNF292 GNAS CADM1 RPL23A NPM1 TAGLN2 SLPI PDE7B SDCBP C12orf75 CDC42BPA HDLBP SOX6 PLEKHA1 RPL29 RPL11 ATP5F1B FXYD4 CD24 RPL22 IQGAP1 YWHAE LRMDA VMP1 CDH1 MYO9A FNDC3B RPS20 RTN3 MAML2 SKAP1 RARRES2 NEDD4L TBX2 PDXK ARPC3 SORL1 BCL6 MAP4 SETD2 S100A2 GAPDH GDF15 ACTB EPS8L2 IGFBP5 DOCK9 SYPL1 RPS27L LPIN2 JUND FGD4 TOB1 INSR CDC42SE2 LAMP1 RPL37A TCIM EEF1G RPL28 SEC62 RPS7 TRMT112 GAB1 FOSL2 PUM1 CLINT1 RPS26 NDUFB7 COXFA4 THSD7A MBP GPBP1 LRRFIP1 UBR5 CAPG RPLP0 TPT1 CD82 SPP1 EHF FOS SCP2 CCNY PSAP KMT2C TBC1D5 CD164 RPL36AL CD2AP NCOA1 B4GALT1 SUMO2 RPS6 FAT1 ZNF609 ARLN OST4 RPLP2 NBEA ASPH KANSL1 CTNNA1 PPP2R3A LAPTM4B GOLM2 HMGN1 ELF3 NDUFA1 NFIA HLA-C USP34 EYA4 ERGIC1 TACC1 SNX2 CAMK2N1 GOLGA4 CLCN3 BCLAF1 UQCR10 GUK1 NUCLEOLIN ANXA4 SMYD3 RPL35A PSMA7 DSTN SERINC1 LAMB3 CYB5A PNKD EIF4B TRPS1 GRN NPAS2 AKAP12 RRM2B SETBP1 SPINK1 CAP1 PKP4 SLCO3A1 EPCAM HES1 EEF1D PDIA3 RPL3 DLG1 FHIT CYFIP2 CTSD PTBP3 APOO TMEM165 SARAF TTC3 SORT1 RASD1 SMIM14 FGL2 TUBB TMEM176B UQCRB RPL31 SENP6 COX17 RPL21 PEBP1 HSPA1A TWSG1 SMAD2 HLA-E COMT TMTC2 UQCR11 SELENOW NIPBL WWC1 FAU ANKRD12 AAK1 EDF1 SFPQ HSPA8 LCN2 TAPBP RPL10A PTMA EIF5 KRT7 GNB1 DHFR CRIM1 OSBPL3 RPL7A MYO6 RPS12 NCOA2 RBFOX2 GNS RTN4 RPL24 ZFAND3 TSPAN1 RPL13 RPS15A DGKH RPS27A EEF2 KAZN MPZL2 RPS18 GLUL AFF4 ACTN4 ATP5IF1 RBX1 NAPEPLD HNRNPF MACF1 TMEM50A ATP5MK MED13L ELOB TMEM245 CLU RASGEF1B PCDH7 ERBB2 MON2 TSC22D3 RPL9 RBPMS ATP1A1 CCNI COX6A1 LIMS1 YPEL5 B2M SPCS1 IGFBP3 COX7B CDC42 COX5B WSB1 PICALM NCKAP1 DYNLL1 RPS3 PNISR IER2 JUP ADIRF KCNJ16 PPP2CB PRKCA SF3B1 NACA BMPR1B TUBB4B TAF15 TXNRD1 TIMP3 RBMS1 PLEKHA5 EIF4A2 AGRN CDH16 DST RBM47 HLA-B CRYAB EEIG1 STAG2 PCSK1N CLIC1 RPS10 CAPN8 LMNA MYO1E HNRNPU GSPT1 PTGES3 PPIB SLC4A11 TANC2 MRPS6 CEBPD FAM107B ATP6V1F DDAH1 RPS24 CD46 RABAC1 ST14 SREBF2 ANKRD17 CAMTA1 WWP1 CTTN RPL41 KRT19 GSTM3 SYTL2 ATP6V0B ATP6V1G1 GTF2I PTTG1IP ATP5PF UBAC2 NDUFA13 BSG RPL18 HLA-A ARHGAP5 HERC1 PPDPF UBC MRPL33 S100A4 ATP5F1D RANBP3L RPL30 ZNF148 HACD3 CBX5 KSR2 ELF5 HNRNPK RPS28 CLDN8 AFF1 SMARCA2 SDC4 CDKAL1 PKN2 RHOA TMEM123 CHD9 PDXDC1 MKLN1 PRKDC ETF1 SRP14 OCIAD1 PRRC2B ADGRG1 BIRC6 TFPI2 CAPZA2 MSI2 TRIO PPFIBP1 BICC1 PAPPA SLC16A5 VEZT SPATS2L EIF3A DEFB1 PPP1R9A PIM3 PTMS PRKN CCPG1 SH3BGRL3 ANXA2 MECOM ERMP1 BMPR2 NT5C2 RPL15 AKT3 SERBP1 SLMAP RPS27 SON LITAF MACC1 ARID1B NBEAL1 VPS13B HIF1A YWHAB CAPS PFN1 CPEB4 COL4A3 SPAG16 ATRX MORF4L1 EIF4G2 RPL39 ZNF638 ABCC4 ABTB2 OXR1 CDC50A MBD5 DDX24 NEBL RAB2A RPS23 NR4A1 PRDX5 MIDN MAN1A1 RPS8 CNDP2 MYCBP2 CALM1 JPT1 FNDC3A TPCN1 HSP90AB1 CLDN4 RPSA HSP90B1 DHRS7 SRGN RPL38 PARK7 KIF13B POLR2L MGP ZMYM4 CHD3 TMSB4X ARFGEF1 SASH1 RPL27A BTG2 RERE SQSTM1 ATP6V1A APLP2 MYO1D SOD1 EGR1 TNS3 HS6ST1 PABPC1 PAFAH1B1 PAX2 ZMYND8 ARGLU1 ACTG1 AKAP9 PDE1A COX7A2 PFDN5 AKR1C1 BTG1 RDH10 RPS19 KLF6 GRAMD2B FER ITGB1 S100A11 CIRBP TPI1 EXOC6B CELF1 NAA38 SOX5 PCBP2 LDHA TMEM131 LAMTOR5 HLA-DPA1 ATP5MC2 ST6GAL1 HNRNPM TBC1D9 RSRP1 TBL1XR1 RPS13 DDX17 KMT2E FAF1 PTPN13 SLC5A3 ADAM10 EFCAB14 H3-3A PARD3B RPS15 MYL12A ARHGEF12 UBE2D3 TRIP12 MPPED2 SKP1 NR3C2 LRPAP1 HNRNPA3 IFITM3 SLC14A2 LRBA DDX3X BLTP1 FTH1 HNRNPH1 METAP2 ELF2 TPM3 HIPK2 RAPH1 RPL5 ANK3 PACSIN2 PDE4D DAZAP2 ZFAND5 GSTP1 COX7C PTEN PFKFB3 CFL1 RPS21 PLS3 LPP RAB11A RPS25 SH3BGRL MAL2 COBLL1 RPL10 SRSF3 CAPNS1 ARIH1 GRIP1 SERF2 TMEM176A PPL PAX8 KLF5 AFDN UGT2B7 TSPAN3 PRKCI CLMN CHCHD2 PHIP PTGR1 MACROD2 AGFG2 DAP STAT1 RPS16 PDK4 PKHD1 STXBP5 ASAH1 ZBTB38 PAK2 ANXA11 NDUFS5 VAMP8 MAGI1 COX6C BCAP31 JMJD1C ETV6 MAML3 MIF SLC44A4 AQP3 TCF25 SAT1 RPL35 YBX1 RANBP2 SPIDR CD63 GCC2 SSR4 COX4I1 SRGAP3 ARPC1B KANSL1L SPINT2 PAN3 SAMD12 TGOLN2 LIMA1 NAALADL2 CAST CFLAR RPL37 TBCA COL4A4 NSD3 AMFR NFE2L2 RPL6 RALBP1 BTF3 TPM4 KCNQ1 REEP3 FBXL17

Column: 41467_2023_38975_MOESM4_ESM.xlsx-Suppl_Fig_11C_DEG_IMM-Unnamed_0; 41467_2023_38975_MOESM4_ESM.xlsx-Suppl_Fig_11C_DEG_IMM-genes
Genes (2122): ADD3 PTK2B STAT5B RASSF4 GAK NKTR C6orf62 CNOT4 PCNX2 PLPP1 ANKHD1 HNRNPH3 BCLAF1 TBC1D1 NR3C2 FAU MGA KAZN CAMK1D STK17B TNKS ASAH1 RAPGEF2 PBRM1 EYA4 SIL1 OLA1 RPS23 PTPRM PMS1 FCHSD2 WFDC2 ZNF846 SRSF10 KLC1 RACK1 SPTAN1 RPS29 CALM1 BPTF IFI44 CEMIP2 RNF149 OST4 ASXL1 HNRNPA2B1 ANXA7 TOP1 CEPT1 PRPF40A PSMD1 PKM SYNRG TBC1D5 MS4A7 KIF13B RB1 ZNF438 RPRD2 PATJ ARID1B NAIP MPRIP RPLP0 STAG2 BLTP1 IGF2R AGPAT3 ABHD2 RAB31 EIF4B CD44 HINT1 NCK2 SRPK2 HIP1 GSE1 FNDC3A OCIAD1 PTMA PPP1R12A WTAP PDS5B DECR1 RTN4 ZCCHC7 PLEKHA2 BRAF MBD5 SHOC2 HLA-C PRKACB TCF4 TMEM181 XKR6 FOXO1 GK AAK1 CDR2 BABAM2 NUDCD3 KCNAB2 SLX4IP ATP2B4 PIBF1 MCTP1 SKAP1 INSR TPM3 BTAF1 C9orf72 RNF13 KMT5B ACSL1 RNF213 ATR GNAS SMC5 TET2 RAB7A WDR7 ESYT2 USP48 VPS13D USP9X ANKRD11 TMOD3 CDK19 PIK3CB CYBA CAB39 WDFY2 CPQ SCYL2 ARRDC3 YTHDC2 GLG1 SMG6 HTT SERINC5 TAOK1 ORMDL1 CD63 FGGY SPEN PKP4 TSPAN14 ADAM17 OSBPL9 ADIRF HECTD4 MOB3B RNF144B SCAPER MBNL1 ZC3HAV1 AFTPH TMEM131 SLC12A6 KLHL2 TMTC2 ADAR CYSTM1 PCCA SYTL3 CD163 RPL37 HSP90B1 DOCK8 MAPK8 RORA DSTN STRN FUS BTG2 BAZ2B ANKRD28 NPEPPS PAFAH1B1 RUNX1 CHST15 TNRC6A TRPM7 PHKB PIAS2 ATRN MAST4 PLEKHA7 ARHGAP6 WBP1L NDUFS4 RPS2 PTPN12 NIPBL ZDHHC14 PTPN2 GALNT2 ELOVL5 FBXO34 ZDHHC17 RAP1B ARHGAP29 RPS11 SLPI THRB CBL ARG2 SETD2 NCOR1 CCNY HDLBP TBL1X CELF1 AP3B1 POLR2A CIITA ATP10D LAPTM5 CTDSPL2 MAP4K3 ZFAND6 RPL18A MPHOSPH8 NEK7 SARAF TPCN1 CEP85L PTK2 ZNF710 AP1B1 R3HDM2 SNX9 ZNF83 UBE2E2 OGFRL1 UBC CSTB C2CD5 CHD9 SND1 MAGI1 PARP9 KLHL24 ATF6 MAP2K1 RASA2 GNA13 RPL23A MAML3 LRRFIP2 PIK3R5 CD74 MARK3 PRRC2C TRPS1 SLC16A10 GPRIN3 RPL34 SNX2 VPS8 AQP3 SKAP2 DNAJC1 PPP2R2A CYRIA VOPP1 RPS16 VMP1 OPA1 SNX30 SREBF2 RPS21 STAT4 PDE7A APBB2 DDX24 ANXA2 NEDD4L PACS1 EIF4G2 LPXN PIK3AP1 MBP MSN RBM6 CTSB KDM6A YTHDC1 EPB41L2 UTRN RPL17 SERF2 PAG1 DUSP16 DDX6 GALM DOCK10 UBASH3B SYAP1 ABCA1 RAB10 FXR1 WWP2 HNRNPH1 LMO7 SH2B3 RBPMS WASF2 ACTG1 KIDINS220 TNFRSF21 DCP2 RASGRP3 WARS1 CFL1 PRKAR1A RPS6KA2 TULP4 PIP5K1A TMEM245 S100A13 RBMS3 PPIG SENP7 SERP1 SMCHD1 ARHGEF3 RBM26 PARP14 IREB2 WASHC4 LPAR6 RPS3 PALD1 CSNK1A1 ATP6V1H LRCH1 LIMK2 MAPKAPK2 AGTPBP1 REL UGCG RPS6 RPS24 MCUB TACSTD2 KRIT1 RHOT1 ATAD2B RNMT IER2 ARID1A MS4A6A TTBK2 RERE KIAA1217 STRN3 R3HDM1 ANAPC16 PECAM1 ZNF721 CLINT1 HLA-E TRAK1 SLC6A6 SCAF8 NFATC2 CCDC88A RGS1 TMCC3 GIT2 MKNK1 ARFGEF2 DDIT4 ZNF644 HNRNPDL REEP5 RABGAP1 SQSTM1 PSEN1 SORT1 MYO1F MAN2A1 POGZ RPS5 S100A11 WDR26 WNK1 FLI1 EPC2 CHSY1 PUM2 CSNK1D ABR RPL31 WDFY3 TBC1D8 DDX46 PLXNC1 TNFRSF1B ATP11C RANBP9 BBS9 SRGAP1 ADAM10 ALCAM FUT8 IQGAP2 ZNF292 UBR1 TENT2 ERAP2 PIK3R1 OXSR1 ZFP36L1 CPSF6 MARK2 VPS13B TRRAP KLHL6 TSC22D1 AEBP2 RABGAP1L MDM4 BAZ1A FBXL5 BCL2 HP1BP3 SYNJ1 UBR2 PIKFYVE MANBA TSC22D3 HNRNPD CEBPD NEDD9 FNDC3B HERPUD1 RNF145 BAG1 BTBD9 TRAPPC10 MCF2L2 CTSD PHYKPL PCM1 GSAP NOTCH2 BBLN LRCH3 NAP1L4 LYPLAL1 COL4A4 CCNH DGKD FTL MLLT3 MTDH RALBP1 ZBTB16 HLA-DRB5 TAX1BP1 AGFG1 RPS15A NSF GRK3 MRTFA HIVEP2 SAMHD1 RABEP1 MAPK14 COX4I1 ZNF451 ITPR2 HLA-DQB1 KDM2A DRAM1 KPNA4 CORO1C DIAPH2 KANSL1L ARHGEF12 RPS12 PPARG BCAS3 KIF5B RSBN1L PIK3C2A GCNT1 CWF19L2 CTBP2 EEF2 MAPK1 CHKA CCND3 CDK6 TNRC18 ETF1 PTPRE MCL1 CARMIL1 UBE2K THOC2 ZFAND5 RNF111 ARPC1B HSD17B4 CELF2 CAST PTGES3 TMEM131L CLASP2 MTM1 HNRNPF HNRNPLL SLC11A1 LDLRAD4 PLEKHA5 RABGEF1 GON4L CNDP2 HLA-DRB1 NAMPT UQCRB KDM7A SPP1 ME1 SPINT2 ARHGAP15 RPL22 MECOM SRSF4 PUM1 RPS15 SLC20A2 NR3C1 RPL13 DPYD PIGN PNISR ATG7 LMBR1 CFDP1 MSI2 CCNI PHF20L1 ZNF106 HLA-DPB1 SCARB2 SP3 ASPH RPL18 USP6NL RTN1 IFITM3 POLK CHD1 CD86 RPL3 UST ABHD3 P4HA1 MUC1 CLTA SESN3 PTPN9 EIF5 RPL27 FCHO2 RANBP3L TRAPPC9 EPB41L3 WSB1 GPCPD1 MTR ACSL3 S100A4 NFATC3 AGAP1 C1QB EIF3A ARHGAP18 ZNF609 UMAD1 HDAC4 LPP UBE3C KCTD12 GNAI3 TRIM33 MED13 FUBP1 SPAG9 ZBTB20 UVRAG ADAM28 ARRB1 SECISBP2 MRC1 GNG2 PHC3 SH3RF3 NLRC5 CUL1 SNX6 PTBP2 RPL15 AMBRA1 NF1 SMAD3 IL17RA RPL21 ZFHX3 GNB1 HSPA8 RAB27A MAP2K5 ATP2B1 LARP4B TUT7 RAB11FIP2 CD24 KIF2A CD9 SNX29 CHFR DDX60L PRP4K JMJD1C RUNX2 DSE ZFAND3 WDR33 ROCK1 AFF1 UBR3 MYCBP2 KRT18 PCBP2 MIF CREBRF ST3GAL1 PKHD1 ALG13 PDE4B ATP5MC2 RPS27L SASH1 ATP1A1 IWS1 GBF1 MCU ZFC3H1 ARID4A AFF3 RREB1 RASSF3 KAT6B VIM BRI3 STK38L SDCBP ITM2B SEC31A CAMTA1 BICRAL GSK3B ADD1 PRKD3 FAM133B LIMS1 GALNT11 LUC7L2 JDP2 RPS25 PRKCA THADA FAM193A PDSS2 PPP6R2 PHACTR1 IL13RA1 UBB FKBP15 YAF2 PHF20 REPS1 MAL PPP3CC VGLL4 BRWD3 PDE4D AP2B1 CPNE8 GLS CNST TGFBR2 FOXK2 ZFX SPIDR TTC28 DAP NCOA6 FMNL2 TRIM22 NAV1 VPS35L ATP13A3 GOLM2 DTNBP1 LDHA RPS19 EEA1 B2M ZNF654 SLC38A2 KLF6 GSPT1 RHBDF2 IL15 BAZ1B ACTR3 DARS1 DST SRSF7 LARP1 ATP2A2 NRF1 RPS6KC1 LYST DENND4A ZNF207 MDFIC CAP1 PDE3B LSM14A SIK2 ATP6V1G1 GARRE1 ARMH3 UTY MGP XRN1 KDM4C RSRP1 HAVCR2 CERS6 CAPZB TNPO1 TAPBP MTHFD1L PCNX4 PARP4 RPS7 CD164 ANXA4 GAB2 ATP6V1B2 RFX3 WIPF1 CNTRL HMBOX1 RFTN1 ARRB2 FOXO3 SKIL UBE2W ATP9B SPINK1 HK1 SH3BGRL3 ELF3 SESN1 MAN1A2 SEC14L1 ARID4B STK38 ZFR USP4 HERC1 UGGT2 PSMA1 SNAP23 SETD5 ARID2 MCC ARHGAP5 BCL2L1 PRKAR2A DIP2A CASK TBC1D22A ZDHHC20 LRPPRC TNRC6B BCL2L13 LRRK1 CTNND1 PTPN1 MYL12B PPP4R1 CUL5 AKNA PRKAG2 A2M CEP350 ZEB2 ZNF331 PTMS SFPQ RPL23 APLP2 KPNB1 FAM168A RPS27 PARD3B SLCO2B1 FAM13B RPL4 PSTPIP2 KDM5A PPDPF AKAP13 XYLT1 XPO1 NR4A1 ATXN7L1 SKP1 SUZ12 RPL39 H3-3A VRK2 DNAJC13 PEAK1 GRN XRN2 FCGR2A SAT1 MECP2 TPR HLA-DQA1 FAF1 ABL1 NRDC SPIN1 CHST11 SLC30A9 TRIM38 PRKCB PIAS1 KDM3B HADHB UPF2 LMBRD1 RPL37A HPCAL1 PPP2R5E BBX GPBP1L1 FAM13A PTBP3 ARHGAP21 LRBA LRP1 GNAQ PREX1 PKD2 RPL19 SRSF3 VPS54 MAP3K5 PTTG1IP PSME1 ENTPD1 LRRFIP1 DCAF6 ATP5F1E ZNF638 MAP3K8 TMA7 SLC35F5 TBCA APBB1IP DTNA ZNF652 PPP4R3B STK4 ST6GAL1 SLC23A2 SPG11 EXT1 MDN1 SSH1 ARHGAP26 RAPH1 FAR2 RBM39 DENND3 MTF2 KRT8 UACA CAPZA2 MBD2 PDK4 SCMH1 UBE2R2 ANKRD12 FMN1 PFN1 HIF1A ACACA ECPAS STK24 REV3L LITAF DICER1 CFLAR RPL11 RPL36AL UBE2D3 SORL1 BACH1 ATP11A ARHGAP24 RAB3GAP1 RAB20 SH3TC1 WDR41 SLCO3A1 SRGAP2B DNM2 RHOA PRKCE MGAT1 CAMK2D SPATS2L DNAJB14 RB1CC1 LTBP1 CHD7 PDS5A CREM SPPL3 ZNF407 SSBP2 SEMA4D RANBP2 MYO9B CDKAL1 PCED1B USP25 SHLD2 PIP4K2A SNX13 ETNK1 SETX SLC9A9 LAMP1 CLYBL FER AKT3 CDK5RAP2 XPR1 MNAT1 ATP5IF1 ELMO1 HPS5 TGFB1 CDYL TANC2 CMTM6 AGO4 SMARCA2 ZMYND11 ACAP2 SPOP KTN1 SRGN GPATCH2L SNX14 COPA DLG1 STK39 CHCHD2 PARD3 FOS DCAF5 SMYD3 SEC24D BMPR1A ZDHHC21 TRERF1 HMGN1 TM9SF3 PRR14L MYO5A TNKS2 MACROH2A1 RPS9 CIRBP ATXN1 NCOR2 SLC4A7 INPP4B FAM120B TFDP2 PTPRC ETFA ANO10 IL6ST PLXDC2 RNF130 MAP3K3 RNF216 NFKBIZ OSBPL1A AHCYL2 SCFD2 PCGF5 CLCN5 PPIA TBL1XR1 SLC38A1 LCP2 INPP4A KPNA3 TXNRD1 ANKRD17 PTPN22 TMSB4X ITSN1 SRGAP2 GTF2I ADAMTS6 WDPCP RBM47 EMILIN2 EIF4A2 HIPK3 UBE3A RAPGEF1 SEC24B MIB1 COA1 MBNL2 CBR4 RAB6A AVL9 RASA1 SKIC3 RPSA CDK13 EPB41 HLA-A PHC2 TBCK HERC4 ENO1 FAM107B RAB3GAP2 TLK1 NRP1 INPP5D CCSER2 CD81 IFNGR1 FBXO42 NDUFB2 KAT2B VAV3 MAPKAP1 PDE8A ERGIC1 MTMR3 SLC39A11 COPB1 NFKBIA PAN3 MGST3 CBFA2T2 RFX7 ANKRD44 IVNS1ABP ARID5B RICTOR KLHL8 CEP170 BTBD7 PACSIN2 HLA-DRA UBE2B DDX5 LAPTM4A RPL24 ACBD6 MGAT4A ASCC3 ASXL2 TPT1 ZMYND8 SRSF11 TRA2B PHACTR2 RBMX TACC1 GAB1 TMSB10 MAT2A GRAMD1B ZFP36 DNAJB6 SNX10 PPM1B DENND5A SWAP70 PDCD4 PLCB1 FAM120A SETBP1 PFKFB3 TAF3 CDC73 RSF1 MINDY2 MACF1 TAF15 EIF5B METTL15 FTH1 ARPC3 RNF24 DOCK5 SLTM DNAJC5 TUT4 MYO1E ZFYVE16 GIGYF2 RPL28 CLASP1 MAML2 EXOC6 VAPA ANKIB1 PTGR1 COP1 ITCH FOXP1 MEGF9 TRPM2 RAPGEF6 CDC42 ST6GALNAC3 LRRK2 ATP6V1A SLC39A10 SCP2 MRPS6 PDGFC C5AR1 TGFBR3 ERC1 IMMP2L FRY ETV6 ZNF518A SIPA1L3 ITPR1 ATP6V0E1 UBL3 AP2A2 CD84 RC3H2 NFIC PTPRK ALOX5 GAS7 ATP8B4 CALCOCO2 TRIM66 CHPT1 PDE4DIP PARP8 CLU CYRIB GLIS3 KMT2E RIPOR2 PPP6R3 DISC1 STAU1 MT2A PDCD6IP AGO3 SPRED1 GPHN OGT WDR37 NRIP1 TMEM165 TFEC GPBP1 CCDC91 RPL10 NCKAP1L TRPC4AP FTO SMURF2 SLC2A13 CRYBG1 ERBIN COG5 PLD1 TSC22D2 SF3B1 ENOSF1 CHIC2 NUP98 CDC42SE2 CSF2RA CCNL1 CLIP1 RPS18 KIF16B VSIR CMIP CACUL1 POU2F1 LPCAT2 APC BIRC6 STX8 CBLB EIF2AK4 CARD11 STIM2 SNX1 SFMBT2 SP110 ANO6 NABP1 SAMD9L RTN3 CRIM1 XAF1 RIF1 ARHGAP12 EZR SENP6 STK10 FARS2 NEMF DDX17 NSMCE2 ARPC2 ALPK1 HSPB1 SMAP2 SPATS2 AQP2 DAPK1 RSU1 FXYD4 RIN3 ADAM9 VPS41 TRIP12 LARP4 HNRNPC ANK3 RALGAPA1 NSD1 NBEAL1 TCF25 XRCC6 ZNF148 SESTD1 ATE1 ATP5MG DUSP1 SLMAP YWHAE ZMYM4 TTLL5 GRB2 AKR1B1 FRMD4A SSH2 PPP4R3A SRGAP2C BMPR2 IGFBP5 AKR1C1 PLSCR1 BCAT1 SNRK CLTC PSME4 NFKB1 DYNC1H1 GPD2 KLHL5 STK3 HERC2 FBXW7 IFI44L CUL3 BMP2K MAP4 GLUL MYOF SEC63 PPFIA1 DHX36 EEF1A1 PREPL SOX5 GNS TRAF3 AFDN RPS27A RPL7A GATAD2A HSD17B12 SCLT1 ZNF33A AFF4 FHIT TMEM123 RILPL2 SEC62 CBFB RC3H1 SH3BP5 NUMB HOOK3 MAN1A1 DOCK4 ZC3H13 KLF9 SUSD6 DMXL2 TCF7L2 LIMA1 CD53 ROCK2 FNBP4 EDA PIK3C3 RHOH AHNAK RAD51B C11orf58 LINGO1 ASCC1 PRKCH FBXW11 ARHGAP25 STT3B CALM2 KCMF1 SYNE2 MLLT6 PDLIM5 CSGALNACT1 NPLOC4 SDCCAG8 KRT7 BICD1 IGFBP7 HNRNPA3 ZNF532 EGR1 AKAP9 FRMD4B RPL36 MIER1 SPG7 ABI1 MAPK10 AOC1 SP140L OXR1 KPNA1 FOXN2 CYTH1 TIMP2 CLEC7A BTRC SERPINA1 TFCP2 HEATR5B MALT1 MEF2C KIF1B PAM KIAA0319L NCOA7 MACC1 FMNL1 MKLN1 KLF3 MSH3 SGK1 HELZ DIP2B IRAK3 GNPTAB ATP8B1 CSDE1 IER3 RFC1 PABPC1 MED13L KMT2C OSBPL3 EHMT1 KCNQ1 SMG7 BOD1L1 UBA52 KRT19 PLEKHG1 ARF4 FBXW4 LPIN2 NLRP3 TPD52L1 ZHX2 RBL2 USO1 TNPO3 METAP2 USP53 USP47 DENND1B PDXDC1 JAK1 HNRNPK PTEN RPLP1 ATRX ARGLU1 MFSD1 SH3BGRL CHD6 JUND REEP3 CREB1 SF1 STAT1 SOD2 DDX3X MAX SRRM2 CMTM7 APOO HNRNPR YBX1 UBAC2 GOLGB1 ZC3H7A CLIC4 CDK17 VEZT CRYL1 PTP4A2 CD46 LCOR TMEM135 PHF21A ARB2A TTC17 TXNIP TUBA1B ZZEF1 LHFPL2 NBEA ANKS1A FOXJ3 COBLL1 GOLGA4 HNRNPU SH3KBP1 CTSH USP8 STX7 SOAT1 CPEB3 FNBP1 WDFY4 RPL5 RCOR3 LONP2 PER1 RPS6KA3 MTUS1 FBXO11 DNM1L PPP1CB CCPG1 SUPT3H CPVL INVS GDI2 BDP1 PAK2 CAPZA1 PHF3 TGFBR1 EXOC2 GAPVD1 PLA2G4A SGPL1 MIA2 DENND6A NUFIP2 ARHGEF7 RNGTT PRMT2 RPS26 SLC8A1 PDXK KMT2A ARIH1 IFI16 MSR1 DENND4C CLDN4 DOCK1 RPL9 CCAR1 HLA-B PHIP UBXN4 USP24 ACTR2 TAOK3 NFIA TCF12 DHRSX CMC1 NUBPL VTI1A OSTF1 KAT6A HDAC8 USP15 USP33 DNAJC3 TBK1 COMMD10 MICU2 MAPRE2 PLAUR SEC11A TSPO KIF13A SLC20A1 FGL2 RPL29 ETS2 TRAPPC8 PPIP5K2 KYNU PBX3 IL10RA PDIA3 STAG1 B4GALT1 ATG10 XRCC5 RASGEF1B RASSF2 RPS3A CMSS1 MICU1 SEL1L3 CRLF3 ARHGAP10 SH3PXD2B RPS13 JUNB MGAT5 CREB5 FGD3 CYB5A MYO6 RAC1 SMAP1 HSP90AB1 TBXAS1 PPP2R5C QTMAN CENPP PAX8 NT5C2 VPS53 PAPOLA SON ATG5 RBM33 NSRP1 SIPA1L1 CAT SUCLG2 TNS3 EWSR1 ANXA11 RPL35 PPARD GLRX OTULINL RPL8 MAP3K2 PI4KA PKN2 IQGAP1 N4BP2L2 SPECC1 RIN2 GOLPH3 DGKH JAK2 ANKH FEZ2 RPS4X IFNGR2 DNAAF9 MAD1L1 LENG8 MYL6 FILIP1L ITGB1 TET3 RPL38 NCOA2 HSP90AA1 ABCC4 STXBP6 PEBP1 LIMD1 UBE4B THRAP3 TM9SF2 NAP1L1 PTPRJ MIS18BP1 EML4 TRIO SMARCC1 ANKRD10 HECTD1 GRIP1 EP300 LRMDA RESF1 CRYAB JARID2 STX12 PTPRA STAT6 MERTK TBC1D9 CTNNA1 APPBP2 FYN STARD13 RPL32 PPHLN1 FDFT1 OPHN1 TMEM65 RNF19A GPATCH8 PSD3 IL18 NR4A3 EHBP1 CCM2 R3HCC1L LUC7L3 EXOC6B TMEM176B COXFA4 EPS15 PLCG2 ACER3 NCOA3 DGLUCY ELL2 CAMKMT MOB1B RBPJ DYM RAB2A TRA2A STAT3 PSAP S100A10 RPL27A COX5B S100A6 ARHGDIB USP32 FNIP2 SUMF1 PPA2 STIM1 FOCAD ACYP2 ADK NTN4 EIF4G3 FBXL20 DYNLT1 SYNE1 EVI5 RPS14 RAB11A PELI2 RNF38 RAB8B ARFGEF1 B4GALT5 PGK1 TPM1 HGSNAT RDX PITPNC1 HLA-DPA1 ATP11B STAU2 EIF4A1 GCC2 ASAP1 RAP1A EPS8 NFX1 TPM4 KIAA1328 TANK RSRC1 MTSS1 WWOX NBAS GAPDH THEMIS2 RAF1 TYW1 MORC3 FAM53B NSMAF SAMSN1 GBP2 SOS1 MYH9 WAPL ANKRD36 CD58 DYRK1A RAP1GDS1 ATF7IP MAP3K1 SMG1 SLC25A13 RPL12 SNRNP70 IKBKB TLK2 JAML ARAP2 U2SURP CDK8 SHTN1 AZI2 RHOQ ANXA5 CD47 RBM25 VPS13C HMGB1 SLC14A2 ITGA4 TGFBI ZSWIM6 DCN RPS28 TTC14 ATP1B1 UBE2D2 GRAMD2B TTC3 SBF2 PICALM KLF7 MAL2 MYO9A DMXL1 MSRA TBC1D14 MAP4K5 SRBD1 PNN TM7SF3 PARN SPTBN1 YWHAB SLC1A3 YME1L1 CREBBP ACADVL ATXN10 TRIM44 OGA RPL10A CHD2 AUH CSF1R CLEC16A FARP1 DOCK9 SLC5A3 SMAD2 FOSL2 NBDY RPL26 ATP1B3 RHBDD1 CTNNB1 MMP7 FRMD3 COMMD1 DTNB DIAPH1 PHTF2 BTG1 TLE4 ARL8B SIK3 KCNMA1 CAPRIN1 ENSA CTSC DOCK11 MORF4L1 EFR3A PJA2 CANX MLXIP TMEM59 HIBCH GNAI2 H3-3B HUWE1 CYFIP1 RPL35A URI1 TTC19 ITSN2 RPL30 CST3 GGNBP2 PCMTD1 CTTNBP2NL RPL7 GMDS ZMYM2 RPL41 ELF2 DOCK2 MCPH1 ADCY7 EYA3 NUP214 AFG2A STXBP5 BCL6 NACA UBR4 PRKDC ARL15 EXOC1 MAP2K4 DEK CUX1 PRDX1 TMBIM6 ATM COX7C TNFAIP8 ADNP VPS45 SERINC1 FAR1 RLF CDC27 SGK3 SPTLC2 ST8SIA4 CARD8 PELI1 H2AC6 ACTN4 LCP1 OSBPL8 FGD4 TLR2 LCORL ABHD12 PPP1R21 EPC1 SLA ATP6V0A1 L3MBTL4 CD2AP ELF1 FGD2 RAB1A MAP4K4 COTL1 PARVB CHCHD3 NAALADL2 RPL6 TYMP CNBP TBC1D2B USP3 SRRM1 BNIP3L ZEB1 AUTS2 YTHDF3 RUFY3 CYTIP NFE2L2 CSGALNACT2 EPSTI1 YWHAZ RIC1 PLCL2 AOAH DMTF1 PAK1 SUCO MVB12B MEF2A TRIP11 GATAD2B ZRANB2 CD55 PCNX1 GSN CLEC2D RGL1 RNF115 EXOC4 BRWD1 MDM2 FAM135A APP CNOT6L SMURF1 FYB1 ITFG1 OGDH IRS2 RHEB NFAT5 SRP14 TIMP3 FOXN3 ITGAV DYNC1I2 SENP5 ANKUB1 ATXN2 IQCB1 RASAL2 EVL NUCKS1 TCERG1 XPO6 BTBD1 REV1 SGMS1 ANAPC5 HCLS1 TGOLN2 NCOA1 MON2 IBTK SMIM14 EIF1 NSD3 CLCN3 RCOR1 F13A1 STAB1 TMEM87A HIPK2 PPP3CA BRD4 CEBPB SMARCA5 ATF7IP2 CPEB4 CNOT1 PRIM2 FXYD2 NHSL1 NIN SPPL2A NPTN AHI1 RALGAPA2 ABCC1 UBE2H PRDM2 LYN MTREX SP100 ZNF91 CAPN7 ERP44 PRRC2B CEP192 KANSL1 NDFIP1 RBMS1 PHACTR4 MYL12A CRTC3 PSPC1 GSTP1 DIS3L2 SLC11A2 WAC CPM UBE2E1 USP34 PPP3CB FRYL EEF1D LPGAT1 E2F3 CCDC7 NDUFV2 SAMD4A QKI ACTB EPG5 AKAP10 BNC2 RPTOR FKBP5 NDEL1 CRADD ZBTB38 LNPEP ATP2C1 KHDRBS1 FBXL17 SOS2 TBC1D4 SCFD1 RCSD1 EIF3H UBAP1 DENND1A WWP1 RBFOX2 IKZF1 RPL13A ARL17B WDR70 TERF2IP MITF CDC42BPA SYK ACSL4 BRD10 VAMP8 SNX27 RYBP ASH1L PPP1R12B FNIP1 ZFP36L2 VWA8 RPS20 RPLP2 SH3GLB1 MLLT10 UBR5 UBA6 HNRNPM SAMD12 NLK TAB2 HDAC9 RSRC2 TMCC1 CTSS RPS8 TPK1 RPL14 PRKN PRKX SLC44A1 SRSF5 CNOT2 RHOBTB3 JAZF1 COL4A3 YEATS2 ARHGEF6 ABL2 SCAF11 PHF14 PFDN5

Column: 41467_2023_38975_MOESM1_ESM.pdf-3-SPP1
Caption: kidney from the Human Biomolecular Atlas (HubMAP) and the Kidney Precision Medicine project (KPMP) consortia**1**  Supplementary Information
Genes (5): MAP1LC3A VCAM1 FOXP3 AQP1 ERG
